Paper: PMC11520806
Source: Rummagene, which extracts columns of genes from supplementary tables. Genes are given as human symbols even where the study used another organism, and not in the table's order.

Column: 12863_2024_1274_MOESM2_ESM.xlsx-Table_1-Gene
Genes (8): GVQW3, GPR35, LSP1, USP34, IKZF1, ERAP1, EPPK1, IL23R

Column: 12863_2024_1274_MOESM2_ESM.xlsx-Table_2-Gene
Genes (8): SNAPC4, IL23R, GPR35, TNFRSF1A, CSRP1, DENND1B, EPPK1, INAVA

Column: 12863_2024_1274_MOESM2_ESM.xlsx-Table_3-Gene
Genes (5): PIK3C3, LSP1, USP34, ERAP1, IL23R

Column: 12863_2024_1274_MOESM2_ESM.xlsx-Table_4-Gene
Genes (8): INAVA, EPPK1, PPP5C, ERAP1, TNFRSF1A, IL23R, GPR35, DENND1B

Column: 12863_2024_1274_MOESM2_ESM.xlsx-Table_5-Gene
Genes (10): RAET1E, GPR35, ATP8A1, PUS10, CCDC88B, TNFRSF1A, DENND1B, ERAP1, IL23R, INAVA

Column: 12863_2024_1274_MOESM2_ESM.xlsx-Table_6-Gene
Genes (5): INAVA, PIK3C3, SNAPC4, ERAP1, IL23R
